Paper: PMC5333057
Source: Rummagene, which extracts columns of genes from supplementary tables. Genes are given as human symbols even where the study used another organism, and not in the table's order.

Column: genes-08-00068.nxml--Gene_ID
Caption: (ko05200), to which 14 genes corresponded out of the 159 ADAR1-p110-bound candidates currently registered (**Table 1**)  ADAR1-p110-bound transcripts present in KEGG Pathways in Cancer (ko05200)APPL1CTNNB1RHOAGSK3BITGB1GNB1VHLMLH1TGFBR2MITFRAF1TFGNCOA4NFKB1
Genes (14): NCOA4 RAF1 VHL GSK3B MLH1 APPL1 CTNNB1 TFG TGFBR2 RHOA NFKB1 GNB1 ITGB1 MITF
